Paper: PMC4323246
Gene lists read by software from the paper's tables and supplementary files (Rummagene). Names were converted to human gene symbols, whatever the organism studied; row order is not kept.

Column: pone.0116931.pdf-0-ILDR1
Genes (10): ABCA10, ATXN3, BRCA1, CHD3, KIZ, MICA, MUC12, NR1H2, VSIG10L, ZSCAN26
